Source: Rummagene, which extracts columns of genes from supplementary tables. Genes are given as human symbols even where the study used another organism, and not in the table's order.

Genes (793): CP, PARD3, PNMA6A, LGR4, FUS, MATN3, GLS2, PABPC1L, CNNM1, TINAGL1, BCO1, ST8SIA5, YBEY, CYB5R2, HTR2A, LIF, PLEKHH2, WNK3, DNTT, RPS6KA6, ZFYVE9, GNA15, PARP3, PRSS48, WRNIP1, SHISA4, SMO, DES, STEAP1, PDZRN4, ANGPTL5, ENOX1, KLF9, AIFM2, CYP8B1, ZNF711, PNMA5, DBNDD2, ACTR5, LRRC23, CD96, RGS22, MOCS1, OLFML1, BMP8B, CDH10, ADAM32, SFRP2, PODXL, EREG, OR5AN1, VAX2, TPD52L1, TUFT1, GPR78, SLC7A8, IL5RA, PLAG1, SH3BP4, PLS3, GREB1, MAP3K21, RNF180, PDE1C, CAP2, GPC6, NTRK1, EMILIN3, WNK2, CRYBB1, LPIN3, P3R3URF-PIK3R3, TMEM212, RNF125, SCAND3, KIRREL2, FERMT1, BTC, TMEM150C, SLC44A5, GALNTL6, GDF10, C1orf198, MAS1, SPMIP4, DENND2C, MARK1, RGS7, MUC4, CDS1, AP3B2, ZNF518A, PRR15, NBEA, LRTM3, KLK13, DCDC2, SLAMF9, AXDND1, CEP112, NINL, RHEX, WSCD1, SLC35G1, THSD7A, HRNR, ANKRD52, MAOA, HTRA4, MIPOL1, ATP6V1B1, PREX2, CENPVL3, CTH, GPRASP2, TMEM14A, OR2AG1, ANKS6, ZNF662, ECHDC3, FBXO17, ALPK3, OR2C3, ADGRG6, ALKAL1, PLA2G12B, FKBP10, ZNF852, ANKRD31, C8B, NEBL, MATN2, ZFP62, PROS1, MOCOS, PHETA2, CDC42BPA, CADPS2, WT1, LURAP1L, IGSF22, GLIS1, FRRS1, NAV3, ADAMTS7, LIME1, SLC17A9, F7, PCDHB4, HNRNPH1, ROR2, POLG2, DNAJC12, LIX1, ANKRD18B, MYRFL, BEND7, FIGN, DCAF16, DAW1, ENPP6, SEC61A2, SLC16A2, PACRG, PIK3R3, LCE5A, SLC7A6OS, IFI27, SLC7A2, IGFBP4, SALL4, RETREG1, SLC2A10, PCDHA7, ZBED2, ZNF837, SEMA6D, SLITRK5, LRRC37A2, LRCH2, DDX51, GAREM2, PERP, GPC5, SYNGR4, PYGO1, PCDHA3, BAHCC1, ERC2, DNAH5, NUP62CL, CLIC6, FAM184A, PRKD1, DCUN1D3, SEPTIN8, NAALAD2, SLC8A3, SH3GL2, MOG, OLIG2, OR52N1, ZNF843, MMP14, SLC7A6, CFAP410, SASH1, BLNK, C8orf34, CCDC175, PPFIA2, LOC124906010, NAP1L4, TMED3, BCHE, PSAT1, GLRB, CD1E, STEAP2, RTL8B, BAG3, SYT1, COL8A2, ROBO2, KIAA2012, NKPD1, TRO, TRPC1, PCDHA1, PARD3B, TUB, SYNPO2, IGF2, LAMA3, CASK, XKR6, RBM11, C20orf96, NUDT11, COL27A1, SLC12A3, FKBP5, PTX4, PABPC4L, ALDH1L2, PNMA6E, PHACTR3, EHHADH, HS6ST3, MPPED2, PDS5B, PLA2R1, CBR1, EVC2, PPP1R9A, TCN2, FZD6, DMD, SGCB, EPHB4, PXYLP1, IL17RE, TSEN54, PCLO, HSPA2, HRK, NCAM2, PPFIBP2, ARMC2, TBX18, TJP2, ARFGEF3, TBC1D12, REEP3, TMEFF1, DYNC1I1, LIMCH1, CDO1, ARHGEF25, CSRNP3, FBLIM1, C6orf141, BRD1, ARMCX5-GPRASP2, ZNF445, LDOC1, NRG2, PON2, CHMP4C, CLXN, RTKN2, ACVR2B, FAM181B, ADCYAP1, MAGI1, SH3GL3, PCDHB5, CCN1, MORN1, HNF4G, FDFT1, NUDT5, MCF2, CRMP1, ETV1, FAM241B, SH3TC2, ARPP21, TBC1D8B, PPIC, MAOB, AVP, PLAAT1, ASCL5, CCNI2, CDH9, FRK, DAZL, HEMK1, ST6GALNAC1, DIDO1, CCND3, ZNF488, NKX3-1, CLDN23, RTN4R, SH2D2A, SETD7, NRP1, APBB1IP, ESRP1, IRS1, GASK1A, BIK, KCNIP3, KRT80, LDB3, ADRB1, TRIM7, GRIN1, TSPAN12, LOC127898563, SNAPC4, SBF1, PLOD2, CCKBR, VWA2, MINAR1, CDH6, GLIS3, SLC10A4, TMC1, CDK20, NMNAT2, HMGA2, OXR1, PKP2, SYDE2, LRRC2, LMO7, PRKN, ELAVL4, PPP1R17, LIAT1, CPZ, DSG2, HTATIP2, PON3, CCDC3, EPS15L1, KHDRBS3, EYA1, WNT11, PTGR1, SNCAIP, PPDPFL, TLR4, APOBEC4, ALDH3A1, RFPL3, SRPX, GJA1, PCDHB13, NDNF, PRTG, KALRN, PLAAT5, RAB3B, GLRA2, CHCHD7, MREG, EMILIN1, ACKR3, ARHGAP28, FLT4, DCLK2, RGS7BP, LOC124903372, LPCAT4, RIMS1, CAV2, NLGN4Y, TBX20, NECAB1, CDCP1, DHCR24, OR10A2, RNF150, HTR1B, GLDN, SNX7, LRFN3, GOLGA8M, OPALIN, SMIM10L2B, PCDHA4, NPTX2, PWP2, ANO7, MAFK, SLC35D3, DECR1, CSRP2, ADGRB3, TAFA2, INTU, CGREF1, INS-IGF2, AMOTL1, IL13, SYT9, PRKG2, ARFRP1, MLNR, PKHD1, DAAM2, TEX15, MORC4, TRPS1, ATRNL1, LYPD6, OGDHL, SHTN1, TUBB4A, PIEZO2, RHCG, CCDC42, NFIB, PCDHA8, EEF1E1, EFNB2, PRKAA2, PHLDA3, PPM1E, DSEL, LY6G6D, CPE, ZNF215, PCDHA5, EPHA3, SDC2, PBX1, ZNF10, PDLIM5, ZNF423, CLGN, AGXT, NOVA1, POPDC1, TUSC3, SLC2A13, PLA2G2F, STAC, ZAN, LPL, MPDZ, BDKRB2, MEI4, KL, CACHD1, OR1L8, PAWR, CFTR, WRAP73, CTNNA3, MPP2, OSM, PXDN, LARP6, RNASE11, BICC1, PHGDH, SCRN1, TRPC6, KLF8, CPEB1, DACT3, SYDE1, MT1F, FBLN1, CTNNA1, SGSM3, CPNE4, EVC, C3orf70, BBC3, CAPN13, MAB21L3, HEYL, TMEM63C, H3C6, PRXL2A, ANKRD7, WNT5A, CEP104, UGT3A2, RILPL1, C1GALT1C1L, PCDHA10, PURG, CA2, ARNT2, LAX1, PPARGC1A, SLC25A27, C8orf88, ZFP57, HFM1, USP20, ARMCX2, ZC2HC1A, DDAH1, NPHS1, SLC6A19, ALDH1L1, OLAH, PON1, ADAMTS2, SH3BGRL2, BAG2, APBA1, LSG1, REDIC1, CHD5, SLC30A9, ZNF532, STEAP1B, GNG12, LMOD1, MAGEL2, GYG2, PRSS50, MYBPC1, ANKRD63, GRIP1, PKIA, KY, UPK1B, LIN28B, TMEM98, ANOS1, SFI1, ADH6, PPP1R37, BEX2, SLC39A12, ZNF385D, EXPH5, FN1, MOBP, OIT3, RAB6C, DPPA4, PLXNA4, MEIS3, ATP2B2, KDM8, NAP1L3, STXBP5L, NSG2, CCDC30, ARHGEF10, GPSM1, PRSS53, MSRB2, EDA, RTL8A, POU4F1, UCHL1, AKT3, SH3BGRL, PRODH, ASCC1, ANKS3, AR, LTK, HDGFL3, MMP16, SCN7A, ZNF483, DCBLD2, IRX3, ELOVL7, USP43, FSTL1, STX4, PRSS16, PLSCR4, CFAP69, LHFPL6, RANBP17, PCDHA6, PTPRU, GULP1, TMEM184A, NAV2, TMIE, PLEKHG4B, ST14, PBOV1, WASF3, FAM9B, GPRASP3, GEM, LYPD8, TMEM169, GCNT2, H2AC25, ZNF84, CLDN14, TCHH, NKAIN2, MET, GRHL1, PTMS, COL26A1, FBRSL1, WWC1, LRRTM3, OR52N2, SLA2, GPR63, SCG2, FMN1, VWDE, NAB2, FAM163A, DUOXA1, ESRRG, SLC22A17, ZNF649, DDX27, RTL8C, GALNT12, PLCB4, PCDHA11, CHST3, GPR137C, SCN5A, MYCT1, MKRN3, LCT, KLK1, PKNOX2, ACSF3, IGSF21, SLC25A29, NTRK3, FST, SPTLC3, SHISA3, VWC2L, MED21, PDCD5, PNMA8A, RAB23, EPB41L1, MYF6, PICK1, AFDN, PLEKHA7, ASB11, CTSE, SLC25A23, GRAMD2B, GALNT5, SCGB3A1, ENTREP1, AP3M2, NR2F6, AASS, TMSB15A, AGFG2, CCDC68, MMP2, MAB21L1, MZF1, PLXNA2, FAM114A1, CBX8, ASS1, CHSY3, FOXP2, ACKR2, BSND, PCTP, TRIOBP, GSTM3, OR5A1, CRISP2, ZNF214, OR6A2, CASS4, ARL17A, ST3GAL2, TENM2, ZNF569, DIRAS2, ZSCAN23, TBC1D2B, LINGO2, TSPAN9, COL6A3, LARGE1, GATM, ANK2, CBFA2T3, PCDHB3, PCSK9, PTGFRN, MAP7D2, EIF5AL1, PCDHA2, LRAT, LUC7L3, NLGN1, TCEAL5, PLA2G2C, CAPN11, MSX2, BEX5, MAGI2, ELOVL2, SACK1A, TSLP, VWA7, F5, MACROH2A2, ODAD2, SEMA3E, OOSP4B, DLK1, FZD1, PCDHA9, PCDHB2, KCNN2, NR2F1, WDR17, DUOX2, ENO4, OR10A4, SMARCA1, SLC6A11, SYT3, GATD3, NNAT, ANKRD65, NCOA5, PCDHB9, ARID3B, ALOX15B, STARD13, OXGR1, MRPL39, ZBTB39, TTLL2, PLXNB3, PGAP4, VGLL3, OR9H1, SLC12A1, HSD17B2, RAMP3, CEP126, LAPTM4B, DUOXA2, RBPJL, FREM1, CFAP299, RBM24, PCDHB10, GLI3, HHIPL1
Column: 40364_2025_833_MOESM4_ESM.xlsx-DEGs-Column1

Genes (790): PRTG, TBX18, DCAF16, DCDC2, MACROH2A2, HSPA2, DLK1, HDGFL3, TCN2, PNMA6E, PLAAT5, FBLIM1, ARHGEF10, ZFYVE9, CD1E, ZNF518A, STX4, PHGDH, OR10A4, ANKS3, IGSF22, ALOX15B, CCNI2, TMED3, SLITRK5, FN1, WASF3, PKIA, DPPA4, CFTR, VAX2, KL, MYBPC1, FAM241B, SYT3, FBRSL1, ZNF662, RBPJL, ALKAL1, GALNT5, KRT80, LAX1, LYPD8, GLIS1, ZNF569, ARMCX2, PCDHA2, CCDC68, RTL8A, OIT3, EPHB4, FOXP2, GALNT12, PLOD2, BCO1, RFPL3, BEX5, LPL, GPR78, PREX2, PBOV1, KDM8, AGXT, NTRK1, USP20, TMEM63C, AASS, IL17RE, TUSC3, SACK1A, DAW1, ZNF214, SCRN1, SHISA3, ZNF532, EVC2, CBR1, BTC, OXR1, EFNB2, SDC2, MAOA, PNMA8A, CFAP299, ATP2B2, ROR2, WNT11, GLI3, PDE1C, MAGEL2, MRPL39, ANKRD65, SNAPC4, BCHE, SLC7A6OS, SCG2, CHST3, ELOVL2, TMEM98, WT1, AFDN, GYG2, TRIM7, SH3GL3, HEMK1, DUOXA1, FBXO17, AR, REDIC1, SMARCA1, ECHDC3, ALDH3A1, LHFPL6, PPP1R17, SEC61A2, CSRP2, STXBP5L, IGSF21, PPFIBP2, CP, PCSK9, SLC25A27, AKT3, PRKN, ST3GAL2, DDAH1, GCNT2, PERP, NR2F6, WNK3, LCT, ALDH1L2, BLNK, CEP104, HRNR, NMNAT2, PPIC, DUOX2, MIPOL1, DIRAS2, CCDC3, GPRASP2, LAMA3, TENM2, ARMC2, TTLL2, DES, AVP, PTMS, HTATIP2, ERC2, CDS1, IRS1, PRKG2, NAB2, ANGPTL5, SMIM10L2B, CASS4, RANBP17, MAP7D2, PLA2G2F, APBB1IP, C8orf88, ASS1, NRG2, GEM, ARPP21, C1orf198, PLXNB3, KCNIP3, TLR4, NKPD1, OXGR1, SLA2, OPALIN, LRTM3, CD96, IRX3, UPK1B, APOBEC4, NUDT5, ODAD2, RHCG, EEF1E1, PON1, EPS15L1, VGLL3, CAP2, VWA2, MSRB2, NFIB, ZNF488, C1GALT1C1L, OR5AN1, KALRN, CADPS2, FAM114A1, PODXL, LINGO2, SGCB, MUC4, MOCOS, PLEKHH2, NAV2, FREM1, HNRNPH1, RTN4R, SH2D2A, ZNF215, OSM, KLK1, RPS6KA6, FAM163A, GPR137C, BAHCC1, WNT5A, ARID3B, TRPS1, OR52N1, ZFP62, DIDO1, LIN28B, MAP3K21, DDX27, COL27A1, CFAP69, ESRP1, BMP8B, ZSCAN23, KLK13, EMILIN3, LIF, HFM1, PKNOX2, HS6ST3, XKR6, FERMT1, F5, PLA2G2C, TMSB15A, PDCD5, NEBL, OR52N2, PRXL2A, KHDRBS3, RNF125, ACVR2B, ZNF423, SHTN1, CPNE4, FIGN, FRRS1, PCDHB9, NRP1, PARP3, CRISP2, SLC35D3, LRRC37A2, ZBTB39, SH3BGRL2, TMC1, ADGRB3, SALL4, RTKN2, NINL, GREB1, BAG3, BBC3, COL26A1, WNK2, DNTT, PPP1R37, DSEL, KCNN2, IFI27, NKAIN2, PTPRU, CTH, VWC2L, ANKRD52, PCDHA3, SLC7A8, CRMP1, PCDHB4, C3orf70, RETREG1, CHSY3, FAM181B, DAZL, DENND2C, PCDHA9, PRKAA2, UGT3A2, SLC2A10, RBM11, ARHGEF25, CAPN11, TMEM169, LUC7L3, MATN2, MINAR1, SPTLC3, ENPP6, TAFA2, NOVA1, MYRFL, FST, ZAN, ELAVL4, DCLK2, SASH1, SLC35G1, CHMP4C, ETV1, PCDHB13, SRPX, CDK20, NBEA, WRNIP1, PICK1, WDR17, PON2, CDH10, FKBP10, PCDHB2, PRSS50, DBNDD2, LIAT1, RTL8B, CYB5R2, NCOA5, GRAMD2B, NAALAD2, LMO7, TMEM212, ZNF10, RILPL1, PROS1, GNA15, GRIP1, C8orf34, LRCH2, ATRNL1, ASCL5, ADGRG6, LIX1, OLFML1, H3C6, PCDHA5, SLC6A11, PABPC1L, NUDT11, CAV2, DCBLD2, EPHA3, CHCHD7, LRRC2, TUB, BAG2, AIFM2, NUP62CL, TBC1D8B, WRAP73, KLF8, SYDE1, PGAP4, ADRB1, ALPK3, PPFIA2, FZD1, ARMCX5-GPRASP2, RGS22, LGR4, LCE5A, MOCS1, CASK, LPCAT4, SCN5A, ELOVL7, MORN1, LURAP1L, TBC1D2B, MPPED2, MED21, RGS7, GPC6, PXYLP1, KIAA2012, MKRN3, RNF150, ACKR2, DCUN1D3, EPB41L1, MEI4, NCAM2, CPEB1, LPIN3, SCN7A, BEND7, STARD13, RNASE11, FDFT1, OLAH, VWDE, ADAMTS7, MET, CDC42BPA, EDA, MYF6, MPDZ, SLC44A5, YBEY, MPP2, MAB21L1, PCDHA7, GJA1, TSPAN12, ARFGEF3, PIK3R3, SLC22A17, GPSM1, IGF2, AP3M2, SLC17A9, HNF4G, MARK1, RHEX, OLIG2, SCGB3A1, CLDN23, NLGN4Y, PTGFRN, LRRTM3, GATD3, CLGN, BDKRB2, NTRK3, TINAGL1, ZNF445, ZNF649, SYDE2, PLA2G12B, TMEM150C, CLXN, CCDC175, MT1F, GLS2, SLC25A23, SH3GL2, SLC12A1, PCDHA8, ATP6V1B1, ADAM32, DNAH5, MEIS3, ARFRP1, CCN1, ANKRD31, SFI1, TMEM184A, MMP2, PNMA5, HTR1B, ESRRG, EIF5AL1, PHETA2, GULP1, PCDHB3, TCEAL5, STEAP1B, SH3TC2, SLC25A29, CSRNP3, KY, ZNF84, NAP1L4, PARD3B, LDOC1, GPC5, FMN1, SBF1, FLT4, GOLGA8M, TMEM14A, ZNF837, OR1L8, ANKRD63, DMD, PLS3, SCAND3, LAPTM4B, TRPC1, SLC16A2, RAB23, PNMA6A, PRSS53, KLF9, GLRB, CLDN14, TEX15, PTGR1, CDCP1, ADCYAP1, BEX2, PCDHA1, PIEZO2, PCLO, NLGN1, ST6GALNAC1, ACKR3, TSPAN9, TRO, RIMS1, OR10A2, CBX8, CCKBR, PACRG, PAWR, MAGI2, CYP8B1, NR2F1, PABPC4L, GLDN, IGFBP4, GAREM2, PLAAT1, TSEN54, ST8SIA5, PON3, C20orf96, AXDND1, DDX51, PPM1E, NPTX2, SLC30A9, ANOS1, SMO, ANKRD18B, ZNF483, CRYBB1, MOG, PCDHB5, OGDHL, BRD1, ADH6, TPD52L1, PPARGC1A, LYPD6, TUFT1, LIME1, PRSS48, GLIS3, TRIOBP, LIMCH1, DNAJC12, MMP16, KIRREL2, PSAT1, PBX1, GATM, RBM24, PLCB4, CTNNA3, PPP1R9A, CENPVL3, PURG, FSTL1, ANK2, NPHS1, C8B, MAOB, NKX3-1, SH3BGRL, POLG2, CPZ, ZFP57, ACSF3, UCHL1, ROBO2, DSG2, HHIPL1, PLSCR4, SLC10A4, APBA1, LARGE1, CGREF1, LTK, HTR2A, MYCT1, GNG12, DUOXA2, PLA2R1, ZC2HC1A, NECAB1, CLIC6, HEYL, PLXNA2, OR6A2, PCDHA6, SNCAIP, SLC2A13, PLXNA4, EYA1, EMILIN1, HTRA4, RGS7BP, DHCR24, THSD7A, LMOD1, GRHL1, FRK, CDH9, POPDC1, ZNF852, PDS5B, SFRP2, TUBB4A, NSG2, FAM9B, LDB3, CDO1, OOSP4B, PDZRN4, REEP3, INS-IGF2, SEPTIN8, ANO7, RAB6C, ENOX1, EVC, PWP2, TJP2, PARD3, SEMA3E, C6orf141, INTU, SHISA4, SEMA6D, CCDC42, PRODH, ZNF711, P3R3URF-PIK3R3, COL6A3, HSD17B2, ARHGAP28, CDH6, RAMP3, SLC12A3, STEAP2, MCF2, RTL8C, CCDC30, NAP1L3, FBLN1, PLEKHG4B, ANKRD7, CEP112, MMP14, GRIN1, ASB11, PHACTR3, SETD7, AMOTL1, ZNF843, HRK, NNAT, PYGO1, WSCD1, CPE, ZBED2, TMEFF1, GALNTL6, DAAM2, FZD6, CA2, LSG1, TMIE, GLRA2, STEAP1, AP3B2, OR5A1, MSX2, SPMIP4, SLC7A6, ALDH1L1, CFAP410, ARNT2, LRAT, DECR1, MAS1, TBC1D12, NAV3, CTNNA1, CACHD1, PTX4, TBX20, TSLP, SLC6A19, SLAMF9, SGSM3, PCTP, DYNC1I1, PRSS16, RAB3B, SYT9, CAPN13, IL13, RNF180, MAGI1, HMGA2, SYNGR4, PRKD1, USP43, LY6G6D, ENTREP1, SLC7A2, MORC4, H2AC25, EREG, ARL17A, ENO4, ADAMTS2, MAB21L3, MZF1, FKBP5, PCDHA11, CNNM1, LRRC23, ZNF385D, GDF10, MATN3, GPR63, EHHADH, DACT3, PRR15, CEP126, PKP2, WWC1, MLNR, PPDPFL, GASK1A, SH3BP4, CBFA2T3, STAC, LRFN3, ASCC1, GSTM3, NDNF, GPRASP3, TCHH, PXDN, POU4F1, LARP6, VWA7, SNX7, BSND, MREG, CHD5, ST14, EXPH5, SYNPO2, BICC1, PCDHA4, OR2AG1, COL8A2, ACTR5, PLAG1, SYT1, IL5RA, PCDHB10, BIK, AGFG2, PCDHA10, FUS, SLC8A3, TRPC6, PHLDA3, PLEKHA7, OR2C3, PKHD1, MOBP, FAM184A, F7, CCND3, SLC39A12, MAFK, ANKS6, PDLIM5, OR9H1, CTSE
Column: 40364_2025_833_MOESM4_ESM.xlsx-DEGs-Column8

Genes (571): H2AC25, CENPVL3, CTSE, NUP62CL, OR52N1, KLF9, DCLK2, NFIB, ALOX15B, PRKD1, ANGPTL5, MLNR, ZNF214, PRKN, CLIC6, BTC, LARGE1, SYT9, GPC5, NAV3, GDF10, MAS1, ZNF215, CD96, BSND, GRIN1, CGREF1, OR2C3, NEBL, ENO4, NCAM2, EPHA3, BLNK, EPB41L1, KHDRBS3, PARD3B, TUB, PLA2G12B, FN1, PTX4, PDZRN4, TCHH, TUSC3, SLC6A19, SALL4, EXPH5, AVP, MUC4, SLC25A27, KL, CLGN, PLOD2, SEMA3E, OR1L8, GLIS3, KCNN2, OLIG2, SLC12A3, LMOD1, PRXL2A, INS-IGF2, LY6G6D, SLC10A4, HMGA2, ADRB1, FST, SYNGR4, IGFBP4, HTR2A, PCDHA10, SLC7A2, GOLGA8M, ODAD2, ARMCX2, CRMP1, GPR63, CHST3, SLC6A11, WNT11, CDH10, ALKAL1, HS6ST3, PERP, ARPP21, SCRN1, CPZ, PRR15, DCDC2, CCDC3, ST14, TMEM98, SCG2, FAM181B, OR9H1, FZD1, DES, PPIC, SLC44A5, TMEM212, OGDHL, TUBB4A, WASF3, CSRNP3, MPDZ, LPL, NKX3-1, ANKRD7, CYP8B1, DNAH5, CLDN14, MYCT1, CDO1, SLC12A1, MPPED2, SYT3, MOCOS, SCGB3A1, AGXT, ADAM32, MYBPC1, EREG, COL27A1, PCSK9, DNAJC12, DIRAS2, THSD7A, PROS1, ADGRG6, TBX18, LAPTM4B, PON1, TPD52L1, PRSS48, RBM11, DUOXA2, GALNTL6, ALDH3A1, F7, ANKRD18B, GATD3, PCDHA2, DAW1, TENM2, RAB3B, PCDHA9, SCN7A, SCAND3, LGR4, CAV2, RGS7BP, LARP6, HHIPL1, PLAG1, MAGI1, ENTREP1, ST6GALNAC1, SEMA6D, TRIM7, CLDN23, PCDHA1, SDC2, PLS3, NKAIN2, MOG, AFDN, ESRRG, XKR6, FBLIM1, ANK2, CHMP4C, FERMT1, BCHE, SCN5A, IL17RE, UPK1B, CFAP69, WDR17, ADCYAP1, PCDHA8, VWC2L, LIF, EVC, SYDE1, IGSF21, ANOS1, MIPOL1, ADAMTS7, SLC16A2, DHCR24, ARHGEF10, ZNF711, LOC127898563, PPM1E, RHEX, OR52N2, PGAP4, ZNF385D, UGT3A2, SH2D2A, MARK1, NR2F1, PCDHB4, SNCAIP, PCDHB10, FAM184A, ZFYVE9, PRSS16, ZBED2, ZFP57, PKIA, LPIN3, GPSM1, UCHL1, IL13, PCDHA3, OPALIN, WNK3, ATRNL1, SH3BP4, LRRTM3, MSX2, RNF150, LAMA3, MINAR1, C8orf34, RNASE11, F5, HRK, DUOXA1, PHLDA3, LIX1, VAX2, BMP8B, PCLO, PPP1R17, MYF6, SASH1, PURG, CCN1, CD1E, FBXO17, LRCH2, ELOVL2, DDAH1, GULP1, CCKBR, MORC4, PPP1R9A, LURAP1L, CDH6, SLC2A10, PRKAA2, BEND7, DPPA4, GREB1, EMILIN3, FLT4, GJA1, PKHD1, SMIM10L2B, PCDHB5, LRRC2, PYGO1, PRKG2, NOVA1, ATP6V1B1, FAM241B, BEX2, CPEB1, MATN3, POPDC1, HTR1B, ROR2, RHCG, SRPX, CAPN11, CAPN13, AASS, STEAP2, RGS22, COL8A2, PXDN, HRNR, NPHS1, STAC, RNF180, NPTX2, ROBO2, SLC35D3, DAAM2, OR10A2, PLXNA2, DSG2, DMD, NECAB1, PLA2G2F, PCDHB13, MOCS1, MYRFL, NMNAT2, TSPAN12, AMOTL1, CCDC42, FBLN1, OR5AN1, PIEZO2, ANKRD65, ALPK3, NTRK3, DAZL, CADPS2, RTL8B, ENOX1, LYPD6, EVC2, RBPJL, PON3, BAG3, VGLL3, MAOB, ADGRB3, SHISA4, SLC35G1, C8B, OOSP4B, PRODH, MMP2, ADH6, VWA2, PLAAT1, AR, ZSCAN23, LRFN3, MAB21L1, IL5RA, SMARCA1, AP3B2, CAP2, ZNF423, POU4F1, WNT5A, TEX15, COL6A3, CHD5, SMO, ELOVL7, PLA2R1, KLK13, LHFPL6, COL26A1, SLAMF9, ACKR3, WNK2, KCNIP3, OSM, NLGN4Y, NRP1, PNMA5, IFI27, STEAP1, HNF4G, KIRREL2, KLK1, HFM1, CDCP1, ZNF532, LIN28B, CSRP2, DNTT, PLXNA4, SACK1A, PCDHA7, FMN1, KY, ASCL5, NDNF, FSTL1, SHISA3, FRK, CACHD1, PCDHB2, PCDHB3, MAP3K21, DUOX2, PNMA6E, CTNNA3, PPFIA2, GLRB, PARD3, IGF2, DLK1, GLDN, PWP2, PTPRU, GYG2, HSD17B2, ARHGAP28, PCDHA11, TBC1D12, OR2AG1, FKBP10, ADAMTS2, BDKRB2, WWC1, BEX5, ETV1, GSTM3, PNMA8A, MEIS3, DENND2C, MAGEL2, C8orf88, KALRN, SFRP2, MEI4, CA2, PKP2, FREM1, ARNT2, NSG2, FIGN, OLAH, SLITRK5, GALNT5, TCN2, TMC1, NINL, SLC22A17, GASK1A, PREX2, RPS6KA6, TAFA2, CFTR, SH3GL3, GRIP1, OXGR1, LRAT, PABPC4L, LIMCH1, RGS7, PACRG, PDE1C, ARHGEF25, PPDPFL, GCNT2, NRG2, WT1, PNMA6A, FOXP2, VWDE, MKRN3, PSAT1, PCDHA5, GPC6, PHACTR3, NBEA, SLC39A12, H3C6, MAGI2, ENPP6, CYB5R2, SYDE2, CDC42BPA, INTU, PLEKHH2, BCO1, WSCD1, APBA1, PCDHB9, SH3TC2, GLIS1, MOBP, MMP14, STARD13, TRO, GEM, ST8SIA5, CPNE4, RAB6C, IGSF22, ZC2HC1A, PPARGC1A, MAOA, TMSB15A, PKNOX2, ANKRD63, TMEM150C, HTRA4, SHTN1, LYPD8, PBOV1, OR6A2, CCDC68, OR5A1, TBX20, TMIE, PCDHA6, PLEKHG4B, ERC2, CDH9, PLA2G2C, GNG12, CCDC175, LTK, CNNM1, SYT1, GPR78, PTGFRN, CRISP2, C1GALT1C1L, GLI3, RBM24, ARFGEF3, TCEAL5, KRT80, CDS1, PRTG, MET, PRSS50, NAV2, CPE, C6orf141, IRX3, PPFIBP2, IRS1, CLXN, MAP7D2, RIMS1, ZAN, GATM, NAP1L3, TINAGL1, RETREG1, SLC8A3, FAM163A, SNX7, SYNPO2, AXDND1, ELAVL4, C3orf70, MAB21L3, EDA, PLCB4, DACT3, BICC1, NUDT11, ALDH1L1, PLSCR4, CEP112, PAWR, RAMP3, OR10A4, PBX1, NLGN1, PCDHA4, TSLP, ESRP1, ASS1, SH3BGRL2, MMP16, CHSY3, TRPC6, SPTLC3, LCE5A, DYNC1I1, SLC7A8, LINGO2, TBC1D8B, STXBP5L, EYA1, TRPC1
Column: 40364_2025_833_MOESM5_ESM.xlsx-coding_FC_1_5_-1_5_pvalue_0_05-Column1

Genes (570): CCDC68, PNMA8A, F7, IGSF21, BAG3, SDC2, PCSK9, PLA2G2C, FAM163A, MMP14, ZNF532, MAGEL2, MOCS1, EPHA3, ZC2HC1A, NSG2, RTL8B, TBC1D8B, RIMS1, IGFBP4, NLGN4Y, GPC5, CCDC3, TENM2, COL26A1, ARNT2, MUC4, PCDHB13, GLRB, UPK1B, SLC39A12, ARFGEF3, WT1, PLA2G12B, CDO1, ANKRD63, DNAJC12, PABPC4L, IL13, TMEM150C, MMP2, KHDRBS3, ST8SIA5, DUOX2, NKAIN2, NKX3-1, C6orf141, PCDHA11, DDAH1, TCN2, VWA2, PKP2, COL8A2, NFIB, H3C6, CHMP4C, GALNTL6, BSND, MAB21L1, GLIS3, PAWR, KLK13, LPIN3, PPP1R9A, PRSS16, RHEX, ADAMTS2, SFRP2, LMOD1, PARD3B, PCLO, LIN28B, SLC35D3, PRXL2A, ADCYAP1, IL5RA, ERC2, PLCB4, SYT9, HSD17B2, TSLP, SYNPO2, ZNF214, PPIC, DENND2C, TRPC6, PRKD1, MAB21L3, BICC1, GALNT5, NOVA1, PCDHA2, SRPX, PRTG, TRO, CCDC42, MORC4, CPEB1, KIRREL2, HTR1B, SYDE2, FBLN1, TUB, BLNK, MMP16, NBEA, CGREF1, TPD52L1, PLSCR4, RNF150, PKHD1, MKRN3, SLC25A27, SCAND3, PCDHA5, STAC, DACT3, SH3BGRL2, CCDC175, C8orf34, RNF180, ZSCAN23, LARP6, COL6A3, ARHGAP28, TCEAL5, ANK2, HFM1, CYP8B1, TMEM212, MAS1, FOXP2, PROS1, ST14, MEIS3, PURG, MLNR, MET, KCNIP3, PERP, WASF3, NAP1L3, CAP2, ENO4, GLI3, TBX20, AMOTL1, CACHD1, EVC, AGXT, SYDE1, TEX15, MEI4, CRMP1, SYT1, BCHE, LGR4, ADAM32, CLDN14, MATN3, ST6GALNAC1, ADH6, LYPD8, TMIE, AASS, LRFN3, MYCT1, NEBL, PPARGC1A, NRG2, ASS1, STARD13, RGS7BP, IGF2, HMGA2, SLC16A2, FAM184A, C1GALT1C1L, PKNOX2, EREG, SMO, CD1E, EDA, COL27A1, EXPH5, SLC10A4, DUOXA2, BMP8B, NUDT11, PRODH, OR52N2, CLGN, SLC44A5, FBLIM1, MAOA, RBM24, TUBB4A, ZNF711, OR10A2, HRNR, OR2C3, MYF6, POPDC1, RAMP3, NPHS1, LHFPL6, CYB5R2, NUP62CL, SLITRK5, ADGRG6, CCKBR, LYPD6, PDE1C, PREX2, CAPN11, DAAM2, PACRG, ANKRD7, PLS3, OR52N1, TAFA2, ESRP1, PRSS50, RGS22, TBC1D12, CFTR, KLF9, OLIG2, PLEKHH2, CPE, SLC22A17, PON1, HTRA4, CADPS2, SHTN1, GPSM1, OGDHL, ADGRB3, EVC2, PTPRU, OXGR1, SNX7, PPM1E, WNK2, GRIP1, CD96, RHCG, GATM, ZNF215, PDZRN4, PHACTR3, AR, CEP112, PPDPFL, ANGPTL5, IGSF22, MYBPC1, SH3BP4, LTK, NPTX2, MAOB, CPZ, ALPK3, DNTT, WWC1, CHST3, TUSC3, PTX4, STXBP5L, NR2F1, PWP2, LCE5A, BEND7, POU4F1, MOBP, LIMCH1, IL17RE, GSTM3, GASK1A, PIEZO2, MAP7D2, ODAD2, MPDZ, LRAT, PNMA6A, PLXNA4, THSD7A, MSX2, NDNF, PPFIA2, C8B, MAP3K21, BTC, CSRNP3, UCHL1, RETREG1, ZAN, KY, ANOS1, ETV1, MAGI1, SCG2, NRP1, PCDHB2, OR9H1, EPB41L1, INS-IGF2, INTU, FREM1, FMN1, GEM, CDCP1, CLXN, TINAGL1, PCDHA9, ATRNL1, VGLL3, CRISP2, RNASE11, CHSY3, GULP1, WNT11, CDH9, ASCL5, FST, BEX2, EMILIN3, VAX2, RAB3B, KALRN, ROBO2, SH3GL3, AXDND1, TMC1, PLA2R1, CDH6, CENPVL3, ELOVL7, BCO1, OLAH, PRKN, SCN5A, PTGFRN, LRCH2, RAB6C, TSPAN12, LINGO2, SLC7A8, CFAP69, LY6G6D, IRX3, FRK, CDC42BPA, H2AC25, TBX18, NAV2, DAZL, SLC6A19, SLAMF9, GPC6, KL, BEX5, SH2D2A, C8orf88, OPALIN, OOSP4B, ENTREP1, ATP6V1B1, PCDHA10, PNMA5, PCDHB9, SHISA4, FLT4, SCGB3A1, SLC6A11, VWC2L, PRR15, NCAM2, SLC35G1, PARD3, PRKG2, WSCD1, TCHH, HHIPL1, PHLDA3, PLEKHG4B, SEMA6D, DSG2, OR5A1, DCLK2, DPPA4, ZNF423, CTNNA3, FZD1, C3orf70, GLDN, STEAP1, GATD3, CAV2, PXDN, MOCOS, MAGI2, PRKAA2, AFDN, PBOV1, BDKRB2, MARK1, OSM, KCNN2, LIX1, CLIC6, GJA1, ANKRD65, HTR2A, SLC2A10, PNMA6E, ADRB1, F5, ALKAL1, GPR78, SNCAIP, PLXNA2, LRRTM3, GDF10, SLC7A2, AP3B2, CA2, NMNAT2, PCDHA1, PCDHB5, ADAMTS7, HRK, KRT80, PCDHA3, SALL4, GLIS1, SCN7A, DUOXA1, ARMCX2, FBXO17, CPNE4, ALOX15B, LAPTM4B, GNG12, CSRP2, FERMT1, PLAG1, ARHGEF10, CDS1, ZFP57, GYG2, MIPOL1, OR5AN1, GCNT2, TMEM98, PCDHB10, DHCR24, DNAH5, ALDH1L1, SHISA3, PPP1R17, LARGE1, RBM11, WDR17, CCN1, LURAP1L, CLDN23, ELAVL4, IFI27, PBX1, PCDHA7, PKIA, DAW1, PGAP4, LPL, OR2AG1, NINL, ZNF385D, PON3, EYA1, SASH1, TMSB15A, NECAB1, LIF, SMARCA1, UGT3A2, TRIM7, SH3TC2, ACKR3, ESRRG, RPS6KA6, ARHGEF25, KLK1, PCDHA8, FKBP10, RGS7, SEMA3E, CAPN13, OR1L8, HNF4G, PLAAT1, DMD, CNNM1, PLOD2, DES, WNK3, LAMA3, NAV3, APBA1, ENPP6, ENOX1, PCDHA4, AVP, MYRFL, OR10A4, SCRN1, ANKRD18B, GPR63, SYT3, CHD5, SPTLC3, GOLGA8M, ARPP21, PCDHB3, ZBED2, FAM181B, FSTL1, SACK1A, LRRC2, PCDHB4, ROR2, CDH10, ELOVL2, FN1, GREB1, PPFIBP2, ALDH3A1, XKR6, PCDHA6, STEAP2, SLC12A3, HS6ST3, DCDC2, PLA2G2F, PSAT1, PYGO1, SLC12A1, RBPJL, SLC8A3, MPPED2, GRIN1, OR6A2, DYNC1I1, ZFYVE9, MOG, SYNGR4, IRS1, WNT5A, VWDE, PRSS48, FIGN, FAM241B, NTRK3, DIRAS2, SMIM10L2B, DLK1, NLGN1, MINAR1, CTSE, TRPC1
Column: 40364_2025_833_MOESM5_ESM.xlsx-coding_FC_1_5_-1_5_pvalue_0_05-Column8

Genes (8): SYT1, APBA1, SYT9, GRIN1, LRRTM3, NLGN1, EPB41L1, NLGN4Y
Column: 40364_2025_833_MOESM8_ESM.xls-1_Neurexins_and_neuroligins-2000-2024_QIAGEN_All_rights_reserved; 40364_2025_833_MOESM8_ESM.xls-1_Neurexins_and_neuroligins-Unnamed_2

Genes (11): MATN3, FSTL1, IGF2, PCSK9, F5, KLK13, KLK1, CCN1, FN1, MMP2, SCG2
Column: 40364_2025_833_MOESM8_ESM.xls-2_Regulation_of_Insulin-like-2000-2024_QIAGEN_All_rights_reserved; 40364_2025_833_MOESM8_ESM.xls-2_Regulation_of_Insulin-like-Unnamed_2

Genes (16): H2AC25, PCDHA9, PCDHB4, IGF2, PCDHB5, PCDHA10, PCDHA3, PCDHA7, PCDHB3, PCDHA8, PCDHB9, PCDHB2, PCDHB13, PCDHA1, PCDHB10, PCDHA6
Column: 40364_2025_833_MOESM8_ESM.xls-3_Cohesin_Chromatin_Reg-2000-2024_QIAGEN_All_rights_reserved; 40364_2025_833_MOESM8_ESM.xls-3_Cohesin_Chromatin_Reg-Unnamed_2

Paper: PMC12542016
